Gene lists read by software from the paper's tables and supplementary files (Rummagene). Names were converted to human gene symbols, whatever the organism studied; row order is not kept.

Genes (57): ABTB2, AHR, ANKLE2, ANXA1, ASAP2, BID, BMAL1, CDC42EP1, COL8A2, CREB5, CTSC, CYP1B1, DCSTAMP, DTX4, DUSP5, ETHE1, EVA1A, FAM20C, FCHO1, FN1, FSTL3, GABRB2, GBP2, ITGA3, ITGB8, KCNN4, LAMB3, LLGL1, LY6E, MDFIC, MET, NECTIN4, PDE5A, PDLIM4, PLCD3, PLEKHA6, PNPLA5, PPL, PRICKLE1, PROS1, PTPRE, QSOX1, RASGEF1B, RUNX1, RUNX2, SDC4, SEL1L3, SFTPB, SLC35F2, SOX4, SPOCK2, STK17B, SYT12, TACSTD2, TBC1D2, TGFBR1, TMEM43
Column: 41467_2021_26343_MOESM8_ESM.xlsx-Sheet1-Supplementary_Data_6_Signature_genes_for_BRAFV600E_and_RAS_mutated_PTCs
Caption: thyrocyte were quantified with AddModuleScore() function based on the upregulated signature genes in the BRAFV**6**  Supplementary Data 6

Genes (13): ANKRD46, CYB561, GNA14, HGD, KATNAL2, KCNAB1, KCNIP3, LGI3, MLEC, NQO1, SFTPC, SLC4A4, SORBS2
Column: 41467_2021_26343_MOESM8_ESM.xlsx-Sheet1-Unnamed_1
Caption: thyrocyte were quantified with AddModuleScore() function based on the upregulated signature genes in the BRAFV**6**  Supplementary Data 6

Genes (469): AAK1, ABLIM1, ACTB, ACTG1, ADD3, ADIRF, ADM, AIF1L, AK1, ALDH1A1, ALDH9A1, ALOX5, ANGPTL1, ANK2, ANXA1, ANXA2, APOBEC3A, APOC1, APOE, APP, AQP5, ARAP2, ARFGAP3, ARHGAP24, ARHGAP5, ARHGAP6, ARHGDIB, ARPC1B, ASAH1, ASPH, ATF3, ATP1A1, ATP6AP2, ATP8A1, B2M, BAG3, BASP1, BCAM, BCAP29, BCL2, BEX1, BEX2, BEX3, BEX4, BHLHE40, BIRC7, BORCS7, BST2, BTG1, BTG2, C16orf89, C19orf33, C3, CALR, CAMK2N1, CANX, CAV1, CAV2, CBLN1, CCDC80, CCL20, CCL4L2, CCL5, CCN2, CCND1, CD164, CD24, CD55, CD74, CD81, CDC42EP3, CDH1, CDKN1A, CEBPD, CFL1, CHCHD10, CHI3L1, CITED1, CITED2, CKLF, CKS2, CLDN1, CLDN16, CLDN3, CLDN4, CLEC2B, CLIC1, CLIC3, CLN5, COL14A1, COL1A1, COL23A1, CORO6, COXFA4L3, CPAP, CPE, CPQ, CRABP1, CREB5, CRYBG3, CSF2, CSGALNACT1, CSRP2, CST6, CSTB, CTHRC1, CTSC, CTSH, CXCL1, CXCL14, CXCL2, CXCL3, CXCL8, CYBA, CYBRD1, DBI, DDIT4, DDX17, DEPTOR, DGKI, DIO1, DIO2, DLG2, DNAJB1, DNAJC3, DPP6, DSTN, DUSP1, DUSP2, DUSP23, DUSP5, DUSP6, ECHDC2, ECM1, EFEMP1, ELF3, ELMO1, ELOB, EMP3, ENOSF1, ENPP1, ENTREP1, FAM167A, FBN1, FBXO7, FCER1G, FCGBP, FHL1, FMOD, FN1, FNDC1, FOS, FOSB, FOXE1, FOXQ1, FRMD4B, FTH1, FXYD3, FXYD5, G0S2, GAPDH, GATM, GCSH, GDF15, GLRX, GLUL, GOLGA8A, GOLGA8B, GOLM1, GPX1, GPX3, GPX4, GSTM3, GUK1, H1-2, H3-3B, HEBP1, HGD, HHEX, HLA-C, HLA-DPA1, HLA-DPB1, HLA-DQA1, HLA-DQA2, HLA-DRA, HLA-DRB1, HLA-DRB5, HLA-G, HMGA2, HSBP1, HSD17B4, HSD17B6, HSP90AA1, HSP90B1, HSPA1A, HSPA1B, HSPA5, HSPA6, HSPA8, HSPB1, HSPE1, HSPH1, ICAM1, ID1, ID3, ID4, IER2, IER3, IER5, IFI27, IFT25, IFTAP, IGFBP5, IGFBP6, IGFBP7, IGFL2, IGSF1, IL32, IL33R, INTS10, IPCEF1, IQGAP2, ISG15, ITM2B, ITPR1, IVD, IVL, IYD, JUN, JUNB, JUND, KCNAB1, KCNJ2, KCNN4, KCTD12, KHDRBS2, KIT, KLF2, KLF6, KRT15, KRT17, KRT18, KRT19, KRT8, LAMB3, LAMP5, LCN2, LEPROT, LGALS1, LGALS3, LIFR, LIPG, LIPH, LMNA, LPCAT2, LRP1B, LRP2, LRRK2, LUC7L3, LY6E, LYZ, MACROD2, MANF, MAP1LC3A, MAT2A, MATN2, MDK, METTL27, MGP, MLEC, MLH3, MPPED2, MPZL2, MRPL14, MSMP, MT1E, MT1F, MT1G, MT1H, MT1M, MT1X, MTARC1, MUC21, MYL12A, N4BP2L2, NAPSA, NCOA7, NEBL, NFIA, NFKBIA, NFKBIZ, NHLRC3, NICOL1, NMB, NMU, NOVA1, NPC2, NTRK2, NUCB2, NUPR1, OAZ1, OCIAD2, OTOS, PASK, PAX8, PBX4, PCP4, PCSK1N, PCYOX1, PDCD4, PDE4C, PDIA3, PDIA6, PDLIM3, PDLIM4, PDZK1IP1, PEBP1, PERP, PFDN2, PFN1, PFN2, PGF, PHEX, PHLDA2, PHLDA3, PKHD1L1, PKIA, PKM, PLA2G7, PLA2R1, PLAU, PLAUR, PLCG2, PLEKHH1, PLP2, PLPP3, PMAIP1, PNISR, PNP, POLR2L, PPDPF, PPIB, PPP1R14B, PPP1R15A, PPP1R7, PPP6R3, PRDX1, PRKX, PRR15, PRR15L, PRSS23, PRTG, PSMB9, PTGS2, RAB32, RABGAP1, RAP1GAP, RASGEF1B, RGCC, RHOB, RHOC, RIC3, RIOX2, RND3, RRAD, RTN3, S100A1, S100A10, S100A11, S100A13, S100A14, S100A16, S100A2, S100A4, S100A5, S100A6, SAA1, SAT1, SCPEP1, SCUBE3, SDC2, SDC4, SDF2L1, SELENBP1, SELENOM, SEMA3D, SERPINA1, SERTAD1, SETX, SFN, SFTPA1, SFTPB, SH3BGRL3, SLC20A2, SLC25A29, SLC26A4, SLC26A7, SLC34A2, SLC39A14, SLC43A3, SLC4A4, SLC5A3, SLC5A8, SLC7A8, SLPI, SMAD9, SMOC2, SNCG, SOCS1, SOD3, SORBS2, SORD, SOX4, SPCS2, SPOCK2, SPX, STEAP4, STING1, STX12, SUGP2, SYNE1, SYNE2, SYT1, TACSTD2, TAGLN, TAGLN2, TCEAL2, TCEAL9, TCIM, TDRD9, TESC, TFCP2L1, TFF3, TG, TIMP1, TIMP3, TM4SF1, TM4SF4, TMED10, TMEM123, TMEM14B, TMEM59, TMSB10, TMSB4X, TMT1A, TNFRSF11B, TNFRSF12A, TNS3, TPO, TPST2, TRMT9B, TSC22D1, TSHR, TTC14, TUBA1A, TXNL1, UBC, UPP1, USP54, VEGFA, WDR72, XBP1, ZBED2, ZCCHC12, ZFP36, ZFP36L1, ZFP36L2, ZMAT1, ZNF804B
Column: 41467_2021_26343_MOESM6_ESM.xlsx-Sheet1-Unnamed_4
Caption: To explore the generality and prognostic significance of thyrocytes’ scRNA-seq-derived signatures, we identified **4**  Supplementary Data 4

Paper: PMC8523550
